Paper: PMC4311027
Gene lists read by software from the paper's tables and supplementary files (Rummagene). Names were converted to human gene symbols, whatever the organism studied; row order is not kept.

Column: main.nxml--Symbol
Caption: significant effects of SIX2 on 35 genes (41.7%), 31 (36.9%) of which were repressed (**Table 1**)  SIX2 Effects on WNT Pathway Gene ExpressionMT1ACCND2WNT1CXADRBTRCRUVBL1GSK3BCTNNB1CTNNBIP1DVL1DVL2CSNK1A1FBXW11VANGL2PITX2AXIN2PRICKLE1CALM1LEF1CTBP1WNT3DAB2SFRP4FZD9WNT6WISP1NFATC1SKP2WNT11WNT9AKREMEN1CYP4V2SFRP1DKK1NKD1
Genes (35): MT1A WNT6 DAB2 WNT9A SFRP1 NKD1 PITX2 DVL2 WNT1 CCN4 CCND2 SFRP4 LEF1 CTNNB1 DVL1 KREMEN1 NFATC1 FBXW11 VANGL2 FZD9 PRICKLE1 CXADR CTBP1 CSNK1A1 WNT11 GSK3B RUVBL1 CYP4V2 WNT3 DKK1 SKP2 BTRC AXIN2 CTNNBIP1 CALM1
